Gene lists read by software from the paper's tables and supplementary files (Rummagene). Names were converted to human gene symbols, whatever the organism studied; row order is not kept.

Genes (12): BEST1 GAPDH MITF NANOG PAX6 PMEL POU5F1 RAX RPE65 SERPINF1 SOX17 TYR
Column: pone.0143669.s005.docx-0-Gene
Caption: RT-PCR Primer sequences.(DOCX)  Click here for additional data file

Paper: PMC4659637
